Paper: PMC3189726
Gene lists read by software from the paper's tables and supplementary files (Rummagene). Names were converted to human gene symbols, whatever the organism studied; row order is not kept.

Column: ijms-12-05461.nxml--Unnamed_1
Caption: As shown in **Table 2**  Candidate reference genes for normalization in different brain samples (AD cases and controls) ranked according to their expression stability by geNorm and NormFinderGene symbolTOP1B2MEIF4A2RPL13ACYC1ACTBSDHAUBCGAPDHYWHAZATP5BRN18S1
Genes (11): SDHA, ATP5F1B, CYC1, EIF4A2, ACTB, UBC, B2M, RPL13A, TOP1, YWHAZ, GAPDH
